Source: Rummagene, which extracts columns of genes from supplementary tables. Genes are given as human symbols even where the study used another organism, and not in the table's order.

Genes (5): TEKTIP1, TEKT2, TEKT1, TEKT4, TEKT3
Column: 18_2023_5081_MOESM2_ESM.docx-2-Gene

Paper: PMC10917850
